Source: Rummagene, which extracts columns of genes from supplementary tables. Genes are given as human symbols even where the study used another organism, and not in the table's order.

Genes (103): ABCC12, ACY1, ADGRG5, ALG1, AMH, ATIC, ATP5F1C, ATP5MJ, AZU1, B4GALNT1, BTN3A1, BTNL3, C20orf141, C21orf58, CD40LG, CDC50A, CHD1L, COX6B2, COXFA4, CUL1, CYB561, DCN, DEFA4, DUSP5, ELK1, EP400, FAM89A, FGF12, FOXJ1, FUCA1, GLRX, GRWD1, GSE1, GYG1, HOXB2, IFRD2, ISLR, ITGB1BP1, KCNMA1, KDM5B, KDM6B, LRRC47, MAF1, MECR, MOCS3, MRFAP1, MRPS18C, MTF2, NDUFA12, NOVA1, NPSR1, NR1D2, NREP, NRG1, PARK7, PAXIP1, PCCA, PFN1, PID1, PLA2G10, PLAGL2, PPM1F, PPM1G, PPOX, PPP1R14A, PTRH2, RAB11B, RBM42, RBX1, RPL23, RPLP0, SCRN1, SEPTIN5, SH3BGRL, SHD, SIN3B, SIX5, SLC38A6, SLC3A2, SLC45A3, SNAPC3, STX6, TADA3, TALDO1, TAP1, TARS1, TIPARP, TLK2, TMEM107, TMEM115, TPPP3, TSPO, TTYH2, UBLCP1, UROC1, USB1, VPS28, WBP1L, WDFY2, ZNF20, ZNF480, ZNF586, ZRSR2
Column: 7860506.f1.docx-0-GENE_SYMBOL
Caption: Table S1 lists the top 100 feature genes by CFS for SCZ. Table S2 lists the evaluation result of training all set by CFS

Paper: PMC5322573
